Source: Rummagene, which extracts columns of genes from supplementary tables. Genes are given as human symbols even where the study used another organism, and not in the table's order.

Genes (51): TBL1X, ASRGL1, SULF1, PAPPA, FBXL8, CACHD1, DACH2, SON, PNPLA8, RNPEP, OR2L8, PIAS3, ZNF462, TYW1B, ADCY6, RABGAP1L, SPTBN4, ZNF212, FCN3, MLLT1, STAT1, ACTR6, EMSY, NPR1, SLAMF6, ASPH, IMPG1, SUGP2, IGSF3, WDR45B, ANAPC5, NDFIP2, PLCE1, DNAJC21, DMPK, SPATA25, FES, SNED1, PSD2, WARS2, RC3H2, DIAPH1, TENM1, TRPM2, EDA2R, GKAP1, WFDC3, TAF1B, SULF2, UBE2V1, FAM47C
Column: oncotarget-07-5306-s002.xlsx-Sheet1-SYMBOL
Caption: two tumor samples or gene variants specific to the RAS/RAF/MAPK pathway (Supplementary Table 1, **Supplementary Table 2**)

Genes (49): SON, IGSF3, FES, PLCE1, GKAP1, FCN3, TBL1X, NPR1, FBXL8, EDA2R, SPATA25, DNAJC21, EMSY, CACHD1, RABGAP1L, SULF2, ZNF212, STAT1, TENM1, ANAPC5, FAM47C, WARS2, SULF1, DMPK, TRPM2, WDR45B, RNPEP, UBE2V1, DIAPH1, ASPH, PSD2, SUGP2, PIAS3, TAF1B, ZNF462, IMPG1, PNPLA8, DACH2, ACTR6, SPTBN4, ASRGL1, RC3H2, NDFIP2, ADCY6, SLAMF6, SNED1, MLLT1, PAPPA, WFDC3
Column: oncotarget-07-5306-s002.xlsx-Sheet1-Gene
Caption: two tumor samples or gene variants specific to the RAS/RAF/MAPK pathway (Supplementary Table 1, **Supplementary Table 2**)

Genes (58): CLEC4M, NACA, RAD18, PRKDC, ODAM, FMR1NB, GLRA3, G3BP1, NLGN3, TSEN54, LEMD3, GTPBP6, EEFSEC, PRRC2B, ITGAE, MYH13, ZBTB7A, ZNF799, REG4, BNC1, RSPH3, PRH1, MTRFR, KRT1, ZNF729, BAZ2A, PRDM9, ARHGEF12, ADAMTS12, WAC, GLO1, FNBP4, KTN1, OR2T35, PRPF6, ESYT1, PHF2, NEMP1, FRG1, CCKBR, ZNF829, PALS1, ISM1, NEUROD2, GRIN2C, CDC27, UNC5D, FN1, LRP12, ATP2B2, KRTAP4-9, NCKAP1L, TNFRSF11A, PCDHB6, FOXP2, DYNC2I1, UBQLN3, CUL2
Column: oncotarget-07-5306-s001.xlsx-Sample_1_Functional_and_Novel-SYMBOL
Caption: functional between the two tumor samples or gene variants specific to the RAS/RAF/MAPK pathway (**Supplementary Table 1**)

Genes (57): NEMP1, ATP2B2, MTRFR, CUL2, PRKDC, PHF2, OR2T35, ZNF829, ZNF729, KRT1, KTN1, CCKBR, FN1, ZNF799, RAD18, WAC, RSPH3, FOXP2, MYH13, BAZ2A, EEFSEC, LEMD3, ARHGEF12, FRG1, CDC27, PRDM9, GLO1, NACA, KRTAP4-9, PCDHB6, NCKAP1L, GRIN2C, BNC1, PALS1, UNC5D, ODAM, FMR1NB, LRP12, PRH1, ZBTB7A, GLRA3, FNBP4, CLEC4M, TSEN54, NLGN3, G3BP1, ITGAE, DYNC2I1, GTPBP6, TNFRSF11A, ISM1, ESYT1, UBQLN3, PRPF6, ADAMTS12, NEUROD2, REG4
Column: oncotarget-07-5306-s001.xlsx-Sample_1_Functional_and_Novel-Gene
Caption: functional between the two tumor samples or gene variants specific to the RAS/RAF/MAPK pathway (**Supplementary Table 1**)

Paper: PMC4868687
